Paper: PMC9513273
Gene lists read by software from the paper's tables and supplementary files (Rummagene). Names were converted to human gene symbols, whatever the organism studied; row order is not kept.

Column: main.nxml--Gene
Caption: 7.6.0, Molecular Biology Insights, Inc., Colorado Springs, CO. The primer sequences are shown in **Table 2**  Primer sequences for RT‒qPCRCDKN1AMDM2β-actinBLVRATP63PKP1HOPXMAMDC2ASTN2ACVR1CGAS2L1CA9FAIMNEDD9LOC416263CITED2SLC2A11L1EYA1LAMA1P3H2PAX2FGD4AGRNHDAC9PARM1BAIAP2L1HNF1ATBC1D32FBXO32
Genes (26): TP63 ASTN2 FGD4 HOPX ACVR1C CITED2 PAX2 MDM2 MAMDC2 PKP1 P3H2 HDAC9 BLVRA CA9 GAS2L1 HNF1A TBC1D32 FAIM EYA1 PARM1 BAIAP2L1 CDKN1A FBXO32 NEDD9 AGRN LAMA1

Column: mmc4.xlsx-Sheet1-Table_S1_Differentially_expressed_genes_upon_the_ectopic_expression_of_chp53
Genes (650): ANKRD13B GALNT12 MYO1H MUTYH HPS5 GPSM1 ARHGEF9 NRN1 NMNAT2 GBGT1 SLC5A1 SCN4B CCNG1 RASSF10 PMFBP1 FNDC1 LPAR3 SP9 SIDT1 IL2RB REM1 NOX4 PIEZO2 PPP2R2B DNM3 FAM169A LRRC8C TGIF2 SYT16 PTGDS ARL4C SLC26A9 FAM78A EPHX4 GABRD SLC35F4 IER5L ADAMTS12 C1QTNF2 ASAP3 HCN3 MGAM CRTAC1 PRKCH SEMA3G DCLK3 KIF21B AGTR2 DDX4 KRT5 LAMB3 PIK3R5 AP1S3 TEX14 TECTA SERINC5 UNC13B CPEB1 C1QL4 C1orf226 HOPX LAMC2 BOK PRDM16 IRF5 FUT7 CDHR4 IGDCC3 DLGAP3 MYO7A PAX9 MLKL MXRA8 GGT5 TMEM108 ABLIM3 MAP7 ETV5 ISLR2 FIBCD1 GAS2L1 LAPTM4B BICDL1 MTSS2 KLHL40 MAP3K8 CRABP2 RUBCN LAMA1 ACKR3 LNX1 NOTCH1 EEF1A2 KIF26A TRABD2B ARHGEF12 NFATC1 HDAC9 PKD1 ARRDC1 CNIH3 RASL10B PTPRC P3H2 ESM1 DGKK OSMR AMH SHOC1 NALF2 NSMF DRD3 ETFBKMT MAMDC2 MYLK RORC NKAIN1 ACR OLFML2B DUSP6 LDB3 BMPR1B DUSP26 OTULINL ARHGAP30 CAMK2A CDKN1A FOXS1 PRRX1 CYTIP ACTA2 WNT4 CRLF1 SOSTDC1 CDK14 ADAMTS3 ACVR1C SFRP2 TLE1 MPZL2 GDNF LAMB2 C1QL3 SPTLC3 DOC2B PLEKHO2 NKX2-8 TTLL9 SYNDIG1L TNXB DDAH1 AMIGO3 GDF6 SRRM4 BMPER MCF2L2 PRICKLE1 HTR7 PLAU EYA1 CDH4 INF2 NELL1 AEN KLHL32 ADGRD2 SLC6A4 TLL1 RARB LHX1 ALK LBH DNAH3 ADORA2B SMAD6 NCS1 TMEM132B CHST4 DMTN TMEFF1 SNCB TNFRSF21 ITGAD CPN2 RASAL3 SEPTIN4 FMOD CLIC2 DGAT2 FGD4 LRRN4 KLHL42 IRX6 ITGB2 SLC29A3 CAVIN4 ALX4 ABCG1 HEG1 CUEDC1 ULK1 SYNM RGS6 PMEL ARSI SAMD10 SOX8 LRRC7 IGFBP2 TMEM100 PLEKHG5 RAB3B GRIP2 APCDD1L XKR7 SATB2 RPH3A KIAA0513 TCF15 ITPR3 CELF3 IL36R KCTD12 AQP12A COL9A3 LMCD1 KCNA3 AGRN FAT2 OLFM1 PPM1M EGR4 PROCR PTPN22 CKB RGCC PPP1R14C KLF4 SLC4A5 CARTPT SCG2 ITGA2 VLDLR DPP6 EDA2R GBX1 ASTN2 STRA8 PRODH ECM1 SACK1B RNF224 CACNB4 OBSCN PENK PTN ATP8B4 TNFRSF18 BFSP1 CAPNS2 CALML3 DUSP7 KIRREL1 GFRA4 ADGRG1 TMED6 PITPNC1 RTN1 TOR4A CX3CL1 PKP3 CD80 AGBL1 ZNF555 LINGO1 CWH43 FAM43A TMPRSS11F CNGB1 BHMT IRF1 ZBTB40 FOXE1 ADAMTS7 PAX2 PADI1 PLCD4 NRARP SSTR2 RGS4 DACT1 LCAT IL31RA LHFPL2 FCGBP MEP1B MOB3C EPHA5 HEPACAM TDRKH CCR10 SRL SFRP5 CAPN14 ANO1 SEMA3F HK2 FAM13C PLEKHH3 KLHDC8B KCNK15 RASSF5 CSGALNACT2 GDPD2 P3H3 EOMES COL6A2 PLD5 PEAK1 SPOCK1 RNF182 RAMP3 ANKS4B PIEZO1 ADAMTSL5 CA8 ETS1 IL21R TP53TG5 MST1R NPNT CD3E OVOL2 CAMK2N1 FJX1 OSTN CHCHD5 SP7 AFAP1L2 SFRP1 DNAH10 ATP6V0A4 ENDOD1 DLX5 CNR1 SCUBE3 PAX3 AKAP12 FOXL2 HENMT1 ACE TMEFF2 NELL2 LPAR6 HS3ST2 BEST3 HUNK HYDIN SSH2 TMOD1 GRM2 ENTPD2 KCNG1 ATP2C2 SLC35F3 CHRNA4 AK5 UPP1 TMEM158 UNC5C TP73 TMEM218 DRC7 NKX2-2 ENTPD1 TACC2 IGSF9B TRPC5 PRAG1 CD24 PIK3AP1 BLVRA ARHGAP20 MICAL2 DUOX2 TGFB1 PPP1R9A RGS8 EPGN GPRIN1 CA6 FIBIN GJA4 SH2D3C FRMD6 GPRC5A CSRP2 NT5C1B INKA2 PPFIA4 PDZD2 VSIG1 PRR5L CRACR2B CXCL12 PHEX LIME1 TMEM255B MPP4 MGAT4C LHX4 MICA NKX6-1 PTF1A LURAP1L NPR2 IGF2 SLC9A5 ZIC5 TMEM119 WNT16 POFUT3 SLAMF8 SERTAD2 DLK2 ADAMTS1 CORO2A TTPAL IL7R PLXNC1 ARHGAP27 GDA STK32C GPR37L1 SLIT1 AMZ1 NRXN3 CFAP61 TMPRSS9 MSN GALNT9 TMEM139 ARMC3 ASS1 COL16A1 FBXL7 KITLG ASB10 CDH22 ENC1 TOMM34 CIMIP4 CALHM6 LAMP3 RUSC1 BOC INPP5D ESPN RBFOX3 ARAP2 EMILIN2 HTR6 TMEM278 FHIP2B RFX7 COL17A1 FAM124A CLRN1 CACNA1E B3GAT1 FAS MME SGIP1 NETO2 C2CD2 SACK1H TPBG FCN2 TMEM255A CBLN1 ACSM3 NMB RAB44 F13A1 MYOT SOX11 ETNPPL PSD3 IL1R2 FRY SERINC4 ARHGEF4 CRIP2 DOK4 MAB21L2 CNGA3 PTGDR CLCN2 CARD10 CALD1 POU2AF1 SRF DNAH17 ZNF365 MAFB AFAP1L1 IGFBP4 LRP8 GBX2 ANXA2 CORIN GPR37 EPHA4 CSF1 COL26A1 ZIC2 JAML RAMP1 ARTN CMKLR2 KCNS1 TTC29 PCDH19 HOXD10 LSAMP BRSK2 NEXN METTL21A FRMPD3 ROR1 ARHGAP15 EBF1 WNT10A VSTM4 HMCN1 APC2 BICD2 COL7A1 DAB2 MMP9 PKDREJ CHRDL1 CPNE4 NRG2 PLXDC2 ALDH1A2 PRRT3 CPNE2 ABHD14A IQCF6 ESRRB TSHZ1 CACNA1S PPL FMNL1 TLL2 BATF3 MALRD1 OTUD7A TFAP2A RGS3 TP63 CELF5 CDH23 TOE1 GDF15 HTRA3 MDM2 ARPC1B FSTL3 ALPK1 WNT11 UMOD CRIM1 SMIM3 SLC1A2 HSPB2 PTGES MB21D2 NPAS4 NT5C1A RHBG SLC6A12 GRK4 ARHGAP45 EML5 HTR1B DGKH CALHM1 COLEC12 LAMA3 LAD1 PXDNL FLVCR2 NLGN3 SLC4A9 DGKI FRMD4A PKP1 PITX3 C11orf24 COL15A1 GBE1 SCNN1G FAM81A PAPPA2 PLEKHG4 PCDH8 AJAP1 TNR CD109 MMP11 WTIP STOX2 RERG PLEKHA2 GSC FBLN2 PASD1 TIPE3 GRM7 EGR3 CD7 CHST7 SERTAD4 CFAP70 RSAD2 ZNF385B STEAP2 C1QTNF12 SARM1 HCN2 FN1 CYP1B1 CAPN11 HIVEP3 TNFRSF11B AGBL2 UAP1L1 CASKIN1 CCKBR GLDN PDE1C XAF1 SPEG CRISPLD2 SLC34A2 NIBAN2 MYH7B PDE11A

Column: mmc4.xlsx-Sheet1-Unnamed_1
Genes (87): FBXO32 CAP2 RHNO1 SPIRE2 KATNAL1 ARHGAP28 RIPPLY2 GRIK1 DNAI7 MTTP GPLD1 SLC16A12 VAMP2 ADCYAP1 LRATD1 CITED2 AASDHPPT CA9 TXNIP AGL NEDD9 CIB2 ST6GALNAC3 PDE1A MPG ATP8A1 CPB2 BCL2L11 FST HTR2A ISX PROZ RDH10 PDGFRL TMEM106C OMA1 PXYLP1 F2RL1 BAIAP2L2 TGM4 PARM1 SNX20 CCDC82 RFX6 RAB34 BCO1 ZNF536 NAT8 USH1C SLC5A12 SPEF2 HPGD TBC1D32 ARHGAP40 ADGRG6 HABP4 ALDH8A1 CD36 DENND4A GPR155 VAV3 NR1H4 FAIM ADCY1 NEK10 TOX3 A1CF RHPN2 RAB3IP RASGEF1A SLC44A3 MIPOL1 CDH8 BAIAP2L1 CFC1 SERPIND1 RASSF9 FAM161B HNF1A SMLR1 CCDC28B TOX CD83 BBS10 MIB2 PCGF2 AMIGO2

Column: mmc5.xlsx-Sheet1-Table_S2_Direct_chp53_target_genes_upon_the_ectopic_expression_of_chp53
Genes (571): VSTM4 INF2 ARRDC1 SEMA3F SAMD10 C1orf226 SGIP1 CDH23 TECTA HSPB2 ADAMTS12 ZIC2 CMKLR2 OLFM1 DUSP7 RHBG RNF224 AK5 COLEC12 AEN DRC7 CWH43 C2CD2 RAMP3 ITGB2 AGBL2 CD24 PTPN22 COL16A1 TIPE3 CA8 BFSP1 CELF5 FCN2 B3GAT1 DACT1 FAM78A AMH GBX2 LDB3 CACNA1E NKX2-8 SLC29A3 AMZ1 SOSTDC1 PPP1R14C GRM2 EYA1 LAMB2 MPZL2 NCS1 IRF1 NT5C1B SERTAD2 ACR PLCD4 DNM3 F13A1 SLIT1 PTGDS MAB21L2 PLEKHG5 DDAH1 ASS1 PKP3 CRACR2B FNDC1 WNT16 FBLN2 LINGO1 FOXE1 HTR7 BICDL1 SSH2 TP73 IL31RA ITGAD LAMP3 PLEKHH3 DUSP26 P3H3 MDM2 FIBCD1 PRODH LNX1 TMEM132B SMAD6 AFAP1L1 GABRD PCDH8 TGIF2 CDH4 ZIC5 PAX9 HEG1 POU2AF1 AGRN C1QL4 PLEKHO2 FCGBP GDPD2 SERINC4 CA6 HS3ST2 CD109 DOK4 LRRN4 FHIP2B CNGA3 ATP6V0A4 CAPN11 CALD1 PPP2R2B PAX2 TOR4A ASB10 FAT2 ACKR3 ARHGAP45 MEP1B HCN3 FRMD4A HCN2 OSMR SLC4A9 CRLF1 FRY MB21D2 DNAH17 SRRM4 ACSM3 HK2 IL36R GPSM1 COL26A1 PMEL CAMK2A TPBG AJAP1 CRABP2 ISLR2 MGAT4C PPM1M TNFRSF21 GRK4 CRTAC1 CCKBR OSTN NRG2 C1QL3 ADAMTS7 CNGB1 BLVRA ARHGAP27 IGF2 TMEFF1 DGKH SP9 NOX4 HEPACAM MOB3C RPH3A ARMC3 CX3CL1 NT5C1A CPEB1 COL17A1 CDH22 FOXS1 SCNN1G NKX2-2 TEX14 CHST7 KCTD12 ADAMTSL5 IRX6 DGKK SYNDIG1L ARTN CPNE4 MYO7A ARHGAP20 RUBCN CORO2A GGT5 ARHGAP15 PRICKLE1 EEF1A2 KIAA0513 ETFBKMT CDKN1A PLAU NETO2 TP63 EGR4 ADAMTS3 SLC35F3 CSRP2 ALK GPR37L1 ALPK1 DLX5 LURAP1L CELF3 CYP1B1 PRRX1 DUSP6 KIF21B FN1 FMNL1 TSHZ1 DGKI MYO1H LAMA1 ROR1 CFAP70 UPP1 ADGRD2 LPAR3 MST1R NKAIN1 CLCN2 CNIH3 EMILIN2 MSN PLD5 ITPR3 RGS3 DRD3 CARTPT TMOD1 RFX7 LAMA3 ENTPD2 MAP7 STRA8 SOX11 CRIP2 CAMK2N1 TMED6 PDE1C INKA2 RUSC1 JAML COL7A1 INPP5D AMIGO3 LBH SCG2 CHST4 EGR3 TLL2 SNCB SPOCK1 SYNM NPNT SERTAD4 UNC5C TRABD2B NFATC1 DLGAP3 CHRNA4 PEAK1 ABLIM3 GPRIN1 ATP8B4 WNT4 BMPER HTR1B MME KLHL42 FJX1 DCLK3 EPHX4 KCNG1 RORC ECM1 ZBTB40 PPFIA4 PIEZO1 SLC35F4 SLC1A2 CPNE2 ARHGEF4 SLC9A5 CARD10 NRARP LRRC7 PPP1R9A PITPNC1 RGS4 PLXDC2 CLIC2 PRKCH GALNT12 CCR10 SATB2 TOE1 TDRKH IL21R KLF4 RSAD2 NIBAN2 DPP6 SACK1H NSMF NELL1 FMOD LSAMP MXRA8 WNT11 RGS8 FAM13C CDK14 PRR5L FIBIN NPR2 OTULINL SFRP2 SARM1 ARL4C HYDIN LRRC8C CAPN14 TTPAL TACC2 ABCG1 ETS1 KCNK15 OVOL2 GBGT1 EBF1 FLVCR2 PLXNC1 FAM169A SRF XKR7 PHEX TMEM255A CASKIN1 ADAMTS1 EPHA5 SIDT1 PDZD2 CALML3 SP7 RAB3B CSGALNACT2 CAVIN4 TNFRSF11B TCF15 PIEZO2 HDAC9 PRRT3 PTGDR CHCHD5 CHRDL1 KCNA3 RGCC PCDH19 ALX4 SOX8 ADORA2B VSIG1 CD80 TMEM255B ZNF555 MYH7B GDA EDA2R NRXN3 PENK NRN1 RTN1 LAMC2 PKP1 HTRA3 IER5L KLHL32 EOMES MLKL EPHA4 TMEM158 MCF2L2 AFAP1L2 TLL1 ANKRD13B MTSS2 RASAL3 BOK AGBL1 EML5 PAPPA2 DOC2B AKAP12 KCNS1 IGFBP2 ESRRB NELL2 CACNA1S MMP11 TMEM100 ULK1 CAPNS2 RGS6 PKD1 TNR CSF1 PTN KIRREL1 PASD1 RBFOX3 SLC4A5 BICD2 MYOT NEXN DLK2 FUT7 GRIP2 ACVR1C PADI1 GDF6 BMPR1B KITLG DNAH3 CNR1 FRMD6 ACTA2 LRP8 RERG ETNPPL ENC1 ZNF385B FOXL2 LAMB3 CACNB4 REM1 CLRN1 KRT5 BOC ANKS4B GSC COL6A2 NMB GALNT9 UNC13B FBXL7 ADGRG1 GPRC5A LPAR6 ARPC1B CCNG1 PPL LHX1 ARHGEF9 RASSF10 GAS2L1 PAX3 TMEM278 CIMIP4 PIK3AP1 SACK1B RASSF5 STEAP2 STOX2 WNT10A NMNAT2 NALF2 PRAG1 KIF26A P3H2 SLC34A2 BHMT SEPTIN4 CDHR4 RAMP1 AP1S3 RNF182 NOTCH1 BEST3 TMEM108 ENDOD1 GDF15 MYLK PTGES MICAL2 TNFRSF18 PLEKHG4 PTF1A HUNK PTPRC LAD1 SMIM3 FAM124A APC2 DNAH10 SH2D3C LMCD1 GPR37 ASTN2 IGDCC3 DMTN FAM43A CXCL12 ANO1 TFAP2A RARB AQP12A MMP9 RASL10B SFRP1 PXDNL FAS HMCN1 SFRP5 IL1R2 SHOC1 MICA C1QTNF12 ETV5 GFRA4 SERINC5 DAB2 OLFML2B TRPC5 PMFBP1 HPS5 CD3E HOPX FGD4 IGSF9B ACE NKX6-1 FRMPD3 C11orf24 CALHM6 TP53TG5 BATF3 ENTPD1 FSTL3 LAPTM4B UAP1L1 SLC6A4 SRL NLGN3 METTL21A NPAS4 LHX4 TMEFF2 DGAT2 CYTIP ARSI ZNF365 MAP3K8 SPEG ESPN IGFBP4 SCN4B PROCR PDE11A SEMA3G ARAP2 KLHDC8B CRIM1 LHFPL2 TMEM119 GBX1 STK32C MAFB ARHGAP30 SYT16

Column: mmc5.xlsx-Sheet1-Unnamed_1
Genes (62): AGL KATNAL1 ADGRG6 ARHGAP40 SLC16A12 PARM1 PCGF2 BAIAP2L1 TBC1D32 CIB2 NR1H4 AASDHPPT RDH10 VAV3 RASSF9 TGM4 FBXO32 CD36 MIPOL1 MTTP ADCYAP1 RIPPLY2 CA9 CITED2 CD83 CDH8 NAT8 AMIGO2 MPG F2RL1 RFX6 SPIRE2 DENND4A BBS10 ZNF536 RAB3IP TOX FST RASGEF1A PDE1A ISX BCL2L11 MIB2 SNX20 TXNIP GPR155 RAB34 GRIK1 PDGFRL ARHGAP28 HNF1A TMEM106C DNAI7 HTR2A LRATD1 CAP2 PROZ RHPN2 SLC44A3 ATP8A1 PXYLP1 NEDD9
